Paper: PMC5989565
Gene lists read by software from the paper's tables and supplementary files (Rummagene). Names were converted to human gene symbols, whatever the organism studied; row order is not kept.

Column: v1.xml-Table_4-Unnamed_2
Genes (20): ABCA7 APOE BIN1 CASS4 CD2AP CD33 CELF1 CLU CR1 DSG2 EPHA1 FERMT2 INPP5D MEF2C MS4A6A NME8 PICALM PTK2B SORL1 ZCWPW1
